Paper: PMC11627074
Gene lists read by software from the paper's tables and supplementary files (Rummagene). Names were converted to human gene symbols, whatever the organism studied; row order is not kept.

Column: peerj-12-18562-s002.docx-0-antigen
Genes (5): CD4, PTPRC, CD8A, NCAM1, CD19
